Paper: PMC13527233
Source: Rummagene, which extracts columns of genes from supplementary tables. Genes are given as human symbols even where the study used another organism, and not in the table's order.

Column: v1.xml-Table_1-Gene
Genes (18): GAPDH P2RY1 P2RX5 P2RX2 P2RX4 P2RY12 P2RY11 P2RY2 P2RY14 P2RX3 P2RX1 P2RY4 P2RY13 P2RX6 P2RX7 CXCL8 CXCL10 P2RY6
